Source: Rummagene, which extracts columns of genes from supplementary tables. Genes are given as human symbols even where the study used another organism, and not in the table's order.

Genes (8): BCL11B, BCL3, ETS1, LMO1, RAG2, SP1, YY1, ZEB2
Column: gkac819.pdf-3-Unnamed_0

Paper: PMC9756951
